Source: Rummagene, which extracts columns of genes from supplementary tables. Genes are given as human symbols even where the study used another organism, and not in the table's order.

Genes (7): UBA7, DIO2, ACKR2, DIO3, MAB21L3, USE1, CENPX
Column: materials-15-08668.nxml--Unnamed_0
Caption: bear the load. Several studies have proposed different seismic damage models, as shown in **Table 6**  Damage model calculation methodD1D2D3D4D5D6D7D8D9D10D11D12

Paper: PMC9739369
